Paper: PMC5601996
Source: Rummagene, which extracts columns of genes from supplementary tables. Genes are given as human symbols even where the study used another organism, and not in the table's order.

Column: elife-24994-fig3-data1.xlsx-Sheet1-Unnamed_0; elife-24994-fig3-data1.xlsx-Sheet1-Unnamed_1
Caption: (full diagram shown in Figure 3—figure supplement 1; individual genes and categories listed in **Figure 3—source data 1**)  Multiple-comparison-adjusted p-values and significant associated genes for each pathway identified in Figure 3a (and in more detail in Figure 3—figure supplement 1)
Genes (39): NARS2, DSCAM, MGMT, LMO1, FAR2, NPPC, CDC7, GAS7, SCD5, ESR1, GIPC1, TRIM22, CNTN6, STIM2, PPM1B, WWTR1, DACT1, ESRP1, ST6GAL2, ETNK2, RGS3, PTGER1, KL, ARFGAP3, SSBP2, TRIM5, FRY, COPS7B, CDIPT, ASPHD1, ZNF366, SOX13, PPP2R5C, PDE6D, MPP7, CPE, NETO1, PKN1, LMX1A

Column: elife-24994-supp3.xls-Table3-Gene
Caption: and Transcriptional Repressor Activity. A list of these genes and SNPs is presented as **Supplementary file 3**  List of genes implicated in the pathways determined via Gsea4GWAS analysis.Middle columns, unadjusted p-values and –logP values. Right column, lowest-level GO term associated with each pathway
Genes (141): ID4, ACACA, PAK2, F10, GRM4, PCSK2, HLCS, ITGA2, PCSK5, GABRA2, CYP26A1, PCSK6, SQSTM1, TSHR, SPG21, CREB5, NBEA, RAB30, MMP20, KLRB1, MYO16, HRH4, PARD3, FOXL2, HTR2A, GNPDA1, LATS2, CLEC10A, CHRM3, ADRA1A, GCLC, MMP2, BNIP3, P4HA2, HTR5A, LGALS8, CNTN4, SC5D, F13A1, BMP7, OPCML, OLA1, GALR1, SFTPD, CHST2, ERBB4, RTCA, SLIT2, MYH9, CTSG, BCKDHB, ZNF423, CRHR1, CD209, TSPAN10, MBTPS1, EDNRA, WNT2B, WNT4, LRP2, GRM7, CPA3, GABRG3, PRL, KLF12, SYNRG, CTSH, GABRB1, PTH2R, ALDH1L1, CLEC4M, CDC42, UBE2E1, MC5R, BACE2, GRIK2, NTSR2, ADRA2A, GHRHR, CREG1, UBE2G2, REST, TRHR, SCTR, PNPLA3, CD36, CADM1, PTGER2, TPP2, L3MBTL4, LARGE1, SLC22A2, KMO, RFX3, FAH, NR1D1, CSNK1A1, SOS2, NPLOC4, CNR1, FBXW11, CDC7, PTGER1, CUL1, CORIN, ZBTB16, LATS1, AKR1D1, COPS7B, MTHFD1, MBL2, CTRC, IDE, ZNF136, LIG4, CUL2, FSHR, FAF1, GFI1, GABRB2, MSC, ADRA1B, F2RL2, VWF, PITRM1, KPNA2, SRGN, HDAC9, PTGS1, NPY1R, PPARA, NCOR2, PRKN, RYBP, CUL4A, GLRA3, HS3ST1, GRID2, GRIN2B, TRIM22, XRCC4

Column: elife-24994-supp2.xls-Table1-Gene; elife-24994-fig1-data1.xlsx-Table_S1-Gene_Id
Caption: average of all RNAi hairpins; number of different hairpins indicated for each gene in **Supplementary file 2**  List of genes associated with positive SNPs, determined via GWAS, Hi-C and RTC analysis.Right columns, unadjusted p-values and –logP values
Genes (51): WWTR1, SHISA6, DACT1, PPM1B, HFM1, ESRP1, SPACA7, SOX13, SLC34A2, CYREN, PTGER1, COPS7B, STIM2, FAM221A, KCNE4, KL, LMX1A, CPE, PKN1, ST6GAL2, TRIM5, CNTN6, ESR1, ZNF366, MPP7, RGS3, ASPHD1, STOX2, CSMD1, SCD5, ETNK2, BOLA2, CDIPT, MGMT, SSBP2, FRY, FAR2, NPPC, LMO1, NETO1, DSCAM, ODAD2, PDE6D, GAS7, GIPC1, PLXDC2, PPP2R5C, ARFGAP3, TRIM22, NARS2, CDC7

Column: elife-24994-fig1-data1.xlsx-Supplementary_Dataset_1A-Unnamed_4
Caption: Figure 1—figure supplement 1c–g, Figure 1—figure supplement 2; all significant SNPs are listed in **Figure 1—source data 1**  SNPs associated with (a) PER1 and (b) PER2 expression, (c) Amplitude, (d) Phase, and (e) Period.The closest annotated gene is indicated for each SNP, as well as the unadjusted GWAS p-value
Genes (7): DACT1, PPP2R5C, SCD5, CNTN6, LMO1, CSMD1, FAR2

Column: elife-24994-fig1-data1.xlsx-Suppl_Dataset_1C-Unnamed_4
Genes (9): ADCY1, FAM107B, SAXO4, FREM2, RNLS, IL1RAP, NACC2, KCNQ5, GRM7

Column: elife-24994-fig1-data1.xlsx-Suppl_Dataset_1D-Unnamed_4
Genes (12): DSCAM, STOX2, KCNE4, SHISA6, PLXDC2, SLC34A2, ARFGAP3, MGMT, CDC7, CSMD1, WWTR1, NARS2

Column: elife-24994-fig1-data1.xlsx-Suppl_Dataset_1E-Unnamed_4
Genes (6): NARS2, SLC34A2, SHISA6, DSCAM, PLXDC2, MGMT
